Source: Rummagene, which extracts columns of genes from supplementary tables. Genes are given as human symbols even where the study used another organism, and not in the table's order.

Genes (5): MIF, IL9, TCN1, CHI3L1, CCL15
Column: NIHPP2024.04.22.24306188V2-supplement-1.pdf-0-IL-3

Genes (34): IL6R, IL3, CXCL10, IL6, IL17F, CHI3L1, IL17B, CXCL11, IL15, IL4, IL22, EPO, IL5, CCL2, IL9, TNFSF10, IL18, FLT3LG, IFNL1, IL31, CCL15, CCL8, CCL1, CXCL5, IL10, TPO, MIF, IL2, CCL13, IL7, IL27, IL13, CCL17, CCL27
Column: NIHPP2024.04.22.24306188V2-supplement-1.pdf-6-Eotaxin

Genes (32): CCL27, IFNL1, CXCL5, TNFSF10, IL5, IL3, IL7, CXCL11, IL2, CCL2, IL31, IL13, TPO, IL22, CXCL10, IL17B, CCL17, IL27, MIF, IL17F, IL10, IL9, CCL15, IL15, CCL1, IL6R, CCL13, FLT3LG, CCL20, CCL19, IL4, IL6
Column: NIHPP2024.04.22.24306188V2-supplement-1.pdf-13-Analyte

Genes (17): CCL15, CCL2, CCL13, CCL22, CCL1, CCL11, CXCL10, VEGFA, CXCL11, CCL4, IL25, CCL26, CCL3, CXCL8, CXCL5, CCL27, IFNL1
Column: NIHPP2024.04.22.24306188V2-supplement-1.pdf-13-Aliases

Genes (13): CCL1, IL18, CCL8, IL15, CCL2, CCL20, CCL13, IL6, CCL19, CXCL10, IL9, IL22, IL27
Column: NIHPP2024.04.22.24306188V2-supplement-1.pdf-14-FLT3L

Genes (10): CCL3, CCL4, CXCL8, CXCL1, CCL2, CCL8, CCL1, CSF1, CCL13, CXCL10
Column: NIHPP2024.04.22.24306188V2-supplement-1.pdf-14-Unnamed_0

Paper: PMC11188118
